Paper: PMC7480403
Source: Rummagene, which extracts columns of genes from supplementary tables. Genes are given as human symbols even where the study used another organism, and not in the table's order.

Column: mmc1.xlsx-Table_S2-Unnamed_2
Caption: Multimedia component 1
Genes (145): ABCB1 ACHE ACP1 ADORA1 ADORA3 ADRA2A ADRA2C AGTR1 AKR1B1 AKR1B10 AKR1C1 AKR1C2 AKR1C3 ALDH2 ALOX5 ALOX5AP AMPD2 APP AR BACE1 BCHE CA1 CA12 CA13 CA14 CA2 CA4 CA5A CA5B CA6 CA7 CA9 CD38 CD81 CDC25A CDC25B CES2 CHRM2 CNR1 CNR2 CYP17A1 CYP19A1 CYP2C19 CYP51A1 DHCR7 EDNRA ELANE ESR1 ESR2 F2 FAAH FABP1 FABP3 FABP4 FABP5 FDFT1 FFAR1 G6PD GC GLRA1 GLUL GPBAR1 GRIK1 GRIK2 HMGCR HSD11B1 HSD11B2 HSD17B2 HSP90AA1 IL2 IL6 IMPDH2 LTB4R MMP1 MMP12 MMP13 MMP2 MMP7 MMP8 NLRP3 NMUR2 NOS2 NOX4 NPC1L1 NQO2 NR1H2 NR1H3 NR1H4 NR1I3 NR3C1 NR3C2 PDE1B PDE4D PDE5A PDE9A PGR PLA2G1B POLB PPARA PPARD PPARG PREP PRKCA PRKCD PRKCH PRKCQ PRSS1 PTGDR2 PTGER1 PTGER2 PTGER4 PTGES PTGIR PTGS1 PTGS2 PTPN1 PTPN11 PTPN2 PTPN6 PTPRF PYGL RBP4 RORA RORC RPS6KA3 SCD SERPINA6 SHBG SHH SIGMAR1 SLC29A1 SLC37A4 SLC6A2 SLC6A3 SLC6A4 SQLE SRD5A2 SREBF2 TBXAS1 TERT TNF TOP1 UGT2B7 VDR XDH

Column: mmc1.xlsx-Tabsle_S3-Table_S3_The_ALI_related_potential_targets
Caption: Multimedia component 1
Genes (1031): ABCA1 ABCB1 ABCB11 ABCB7 ABCC2 ABCC3 ABL1 ACACA ACE ACE2 ACHE ACKR1 ACP1 ACTB ACTC1 ACVR1 ADA ADAM10 ADAMTS1 ADAMTS13 ADAMTS4 ADCY10 ADCYAP1 ADD1 ADIPOQ ADK ADM ADORA2A ADORA2B ADORA3 ADPRH ADRA2A ADRB1 ADRB2 AFP AGER AGT AGTR1 AHR AHSP AIF1 AIFM1 AIMP1 AKR1A1 AKR1B1 AKT1 ALB ALDH1A2 ALDH2 ALDH9A1 ALDOA ALK ALOX12 ALOX15 ALOX5 ALPP AMBP ANG ANGPT1 ANGPT2 ANGPTL4 ANK3 ANXA1 ANXA2 ANXA5 AOC1 AOC3 AOX1 APAF1 APC APEX1 APOA1 APOB APOE APOH APP APRT AQP1 AQP2 AQP4 AQP5 AQP9 ARG1 ARHGAP15 ATF3 ATF6 ATG5 ATM AVP AXL AZU1 B2M BACH1 BAD BAG1 BAK1 BAX BBC3 BCL2 BCL2L1 BCL2L11 BCL2L2 BCR BDKRB1 BDKRB2 BDNF BECN1 BGLAP BHMT BID BIRC5 BLZF1 BMP2 BMP4 BMP6 BMP7 BPI BRCA1 BSG C1D C1S C3 C3AR1 C4B C5 C5AR1 CABIN1 CACNA1B CACNB4 CACYBP CALCA CALR CAMK2G CAMP CANT1 CAPN1 CARD16 CASP1 CASP2 CASP3 CASP7 CASP8 CASP9 CAST CAT CAV1 CAV2 CBS CCDC148 CCK CCL17 CCL18 CCL2 CCL20 CCL3 CCL4 CCL5 CCL8 CCN2 CCND1 CCNE1 CCNG1 CCR1 CCR2 CCR5 CCR7 CD14 CD163 CD274 CD300LF CD34 CD36 CD38 CD4 CD40 CD40LG CD44 CD46 CD55 CD59 CD63 CD69 CD79A CDH1 CDH2 CDH5 CDK1 CDK2 CDK4 CDK5 CDK6 CDKN1A CDKN1B CDKN2A CDKN3 CEACAM5 CEBPA CEBPB CFB CFH CFI CFL1 CFLAR CFP CFTR CHAT CHEK1 CHGA CHI3L1 CHIT1 CHKA CHKB CHRM2 CHRM3 CHST11 CHUK CIITA CISH CKB CLDN4 CLEC3B CLEC4A CLU CMA1 CNR2 CNTF COG2 COL14A1 COL18A1 COL1A1 COL4A1 COL4A3 COMP COMT COP1 COX5A CP CPB2 CR1 CRABP2 CRAT CREB1 CRH CRHR1 CRP CRYAB CS CSF1 CSF1R CSF2 CSF3 CSN1S1 CSPG4 CST3 CTF1 CTLA4 CTNNB1 CTSB CTSG CTSK CTSL CUBN CX3CL1 CX3CR1 CXCL1 CXCL10 CXCL12 CXCL13 CXCL2 CXCL5 CXCL8 CXCL9 CXCR1 CXCR2 CXCR3 CXCR4 CYBA CYBB CYCS CYLD CYP1A1 CYP1A2 CYP20A1 CYP2A6 CYP2B6 CYP2C19 CYP2C8 CYP2C9 CYP2D6 CYP2E1 CYP2J2 CYP3A4 CYP3A5 CYSLTR1 DAPK1 DCBLD2 DCN DCX DDAH1 DDIT3 DEFB4A DES DHFR DIO2 DKK1 DMD DNAH8 DNASE1 DPEP1 DPP4 DPYD DRD1 DRD2 DSPP DUSP19 E2F1 ECE1 EDN1 EDNRA EEF2 EFNB2 EGF EGFR EGR1 EIF2AK2 EIF2AK3 EIF2S1 EIF4G1 EIF4G2 ELANE ELN ENG ENO1 ENO2 ENPP2 EP300 EPHA3 EPHX2 EPO EPOR EPRS1 EPX ERBB2 ERCC6 ESR1 ESR2 ETS1 F10 F2 F2R F2RL1 F2RL3 F3 F5 F8 FAAH FABP1 FABP12 FABP3 FADD FANCL FAS FASLG FASN FCGR1A FCGR2A FCGR3A FDFT1 FGA FGB FGF1 FGF2 FGF4 FGF7 FGFR1 FGG FKBP1A FLNB FLT1 FLT3LG FLT4 FMR1 FN1 FOS FOXM1 FOXO1 FOXO3 FOXO4 FOXP1 FOXP2 FRZB FST FTH1 FTL FXYD1 G6PD GABBR1 GABPA GADD45A GAL GAL3ST1 GAPDH GAST GC GCG GCH1 GDF15 GDNF GFAP GFRA1 GGT1 GH1 GHRH GHRL GJA1 GLO1 GLRX GLS GLUD1 GLUL GP1BA GPR132 GPT GPX1 GPX2 GPX4 GRIN1 GRIN2B GRK2 GRM5 GRN GRP GSK3B GSN GSR GSS GSTA1 GSTA2 GSTA4 GSTM1 GSTT1 GUSB GZMB H6PD HABP2 HAMP HAO1 HAVCR2 HBA1 HBA2 HBEGF HBG2 HCLS1 HCRT HDAC1 HDAC2 HDAC6 HDAC9 HDC HFE HGF HIF1A HLA-A HLA-B HLA-C HLA-DQA1 HLA-DQB1 HLA-DRB1 HLA-G HMGB1 HMGCR HMOX1 HNF1A HOXB2 HOXD13 HP HPRT1 HRH1 HRH2 HSD11B1 HSD11B2 HSP90AA1 HSP90B1 HSPA14 HSPA1A HSPA1B HSPA1L HSPA4 HSPA5 HSPA8 HSPB1 HSPB2 HSPD1 HSPG2 HTR1A HTR1B HTR2A HTR3A HTRA2 ICAM1 ID3 IDO1 IDS IFITM3 IFNA1 IFNA2 IFNB1 IFNG IGF1 IGF1R IGF2 IGFBP3 IKBKB IL10 IL10RA IL11 IL11RA IL12B IL13 IL15 IL16 IL17A IL18 IL18BP IL18R1 IL1A IL1B IL1R1 IL1RAPL2 IL1RN IL2 IL22 IL23A IL2RA IL2RB IL3 IL32 IL33 IL33R IL37 IL4 IL5 IL6 IL6R IL6ST IL7 IL9 ILK INHBA INPP5D INS INSR IRAK3 IRF1 IRS1 ITGA2 ITGA4 ITGAL ITGAM ITGAV ITGB1 ITGB2 ITGB4 JAK1 JAK2 JUN KCNA5 KCNJ5 KCNN4 KDR KEAP1 KIR3DL1 KITLG KL KLF2 KLF6 KLK1 KLK3 KLRK1 KNG1 KPNB1 KRABD4 KRT16 KRT18 KRT19 KRT20 KRT7 KRT8 KYAT1 KYNU L1CAM LACTB LAMA3 LAMC2 LAP3 LBP LCK LCN1 LCN2 LDHA LDHB LEP LEPR LGALS1 LGALS3 LIF LIFR LMO4 LPAR3 LPL LPO LRG1 LTA LTB LTB4R LTBR LTF LYN MAOA MAP2 MAP2K1 MAP2K2 MAP3K1 MAP3K5 MAP3K8 MAP4K2 MAPK1 MAPK10 MAPK14 MAPK3 MAPK8 MAPK9 MASP2 MB MBL2 MBP MCAM MCL1 MCRS1 MDH2 MDK MET MFGE8 MIF MIP MKI67 MME MMP1 MMP10 MMP11 MMP12 MMP13 MMP14 MMP2 MMP3 MMP7 MMP8 MMP9 MPO MRTFA MS4A1 MSBP1 MST1 MST1R MT-CYB MT-ND1 MT-ND2 MT2A MTHFR MTOR MUC1 MUSK MX1 MYBL2 MYC MYCN MYD88 MYL4 MYLK MYLK2 NAGLU NAMPT NAT2 NCAM1 NCF2 NCOA3 NDFIP1 NDRG1 NDUFS4 NEFL NEU1 NF1 NFE2L2 NFIA NFKB1 NFKBIA NGF NGFR NLRP1 NLRP3 NOD2 NOS1 NOS2 NOS3 NOTCH1 NOTCH3 NOX1 NPC2 NPPA NPPB NPPC NPTX1 NPY NQO1 NR1H2 NR1H3 NR1H4 NR1I2 NR3C1 NR3C2 NR4A1 NRG1 NRP2 NTF3 NTN1 NTRK1 NTRK3 NUDT6 OCLN OLR1 OPRD1 OPRM1 OSM OTC OXA1L OXT P2RX4 P2RX7 P4HB PAPPA PARP1 PCNA PCSK9 PDE4A PDE5A PDGFA PDGFB PDGFRB PDK1 PDYN PECAM1 PENK PF4 PGF PHB1 PI3 PIK3C2A PIK3CA PIK3CB PIK3CG PIN1 PKD1 PLA2G10 PLA2G1B PLA2G2A PLA2G4A PLA2G6 PLA2G7 PLAGL2 PLAT PLAU PLAUR PLG PNP PODXL POMC PON1 POR POSTN PPARA PPARG PPARGC1A PPBP PPFIA1 PPIA PPIG PPP3CA PRDM2 PRDX2 PRDX3 PRDX5 PRDX6 PRF1 PRG2 PRKAA1 PRKAA2 PRKCA PRKCB PRKCD PRKCE PRKDC PRKN PRL PRNP PROC PROCR PROM1 PRRT2 PRSS2 PRTN3 PTAFR PTEN PTGDS PTGER2 PTGER3 PTGER4 PTGIS PTGS1 PTGS2 PTH1R PTHLH PTK2 PTK2B PTPN11 PTPN3 PTPN6 PTPRA PTX3 RAC1 RAF1 RARA RARB RASA1 RB1 RBP4 REN RETN RHO RHOA RHOD RNASE3 RNF13 ROCK2 RPS27A RPS6KA5 RTN4 S100A1 S100A12 S100A4 S100A6 S100A8 S100A9 S100B S100P S1PR3 SAA1 SAT1 SCGB1A1 SDC1 SDC4 SDHB SELE SELENOP SELENOS SELL SELP SELPLG SERPINA1 SERPINA3 SERPINA4 SERPINA6 SERPINB2 SERPINC1 SERPINE1 SERPINF1 SETD2 SFTPA1 SFTPB SFTPC SFTPD SGCB SGK1 SHC1 SHH SIRT1 SLC12A1 SLC17A5 SLC22A2 SLC25A4 SLC29A1 SLC29A2 SLC2A1 SLC2A4 SLC2A9 SLC5A1 SLC5A6 SLC6A3 SLC6A4 SLC6A6 SLC8A3 SLC9A1 SLCO1B1 SLIT2 SLPI SMPD1 SNX12 SOAT1 SOCS1 SOCS2 SOCS3 SOD1 SOD2 SOD3 SP1 SP100 SPARC SPINK1 SPP1 SPRR1A SRC SREBF1 SREBF2 SRF SST ST6GAL1 STAT1 STAT3 STAT5A STAT6 STK11 STUB1 SULT1A3 SUMO1 TAC1 TACR1 TBXA2R TCF7L2 TF TFF3 TFPI TFRC TG TGFA TGFB1 TGFB2 TGFB3 TGFBR3 TGIF1 TGM2 TH THBD THBS1 THBS2 THPO THY1 TIE1 TIMP1 TIMP2 TIMP3 TINAG TIRAP TJP1 TKT TLR1 TLR2 TLR3 TLR4 TLR9 TNC TNF TNFAIP3 TNFRSF10B TNFRSF11A TNFRSF11B TNFRSF1A TNFRSF1B TNFRSF6B TNFRSF9 TNFSF10 TNFSF11 TNFSF12 TNFSF13 TNFSF13B TNFSF14 TNFSF9 TNNT2 TP53 TPI1 TPP1 TRADD TRAF2 TRAF6 TRAP1 TRB TRPV1 TRPV4 TSC2 TSPO TTR TUBA1B TUBB TUBB3 TXN TXNRD1 TYK2 UBC UCHL1 UCP2 UGCG UGT1A1 UROD USP7 UTS2 VASP VCAM1 VEGFA VEGFC VIM VIP VNN1 VTN VWF WNT3A XBP1 XDH XIAP XPNPEP2 XRCC1 YWHAB YY1 ZFP36

Column: mmc1.xlsx-Table_S9-Table_S9_Gene_IDs_descriptions_and_primer_sequences_for_the_genes_used_for_qRT-PCR_verification
Caption: Multimedia component 1
Genes (21): BCL2A1 CXCL1 CXCL2 CXCL6 DNAJC5 FADD GAPDH IFNG IL17A IL17C IL17F IL1R1 ITGA5 KIT MMP9 NFKBIA NPLOC4 PPP1R15A THBS1 TNFAIP3 TRADD
